Paper: PMC3647688
Source: Rummagene, which extracts columns of genes from supplementary tables. Genes are given as human symbols even where the study used another organism, and not in the table's order.

Column: v1.xml-Table_2-symbol
Genes (73): SIRT1 NCOA1 PTEN BAZ1B NCOA2 NCOA3 ZNF318 HMGN3 HNRNPU ARID1B NCOA6 BRD8 PSME3 RANBP9 COPS5 PHB2 PSMC5 FUS KAT5 BAZ1A PARK7 SFPQ UBE2I PPARGC1A TGFB1I1 RBM39 TADA3 KAT7 PSMC4 CREBBP UIMC1 FLII MED1 UBR5 PIAS4 SART3 PRDM2 RAN TRIM25 SUPT6H SMARCA2 DDX17 SET PELP1 JMJD1C EP300 ITCH SMARCA4 NONO PHB1 DDX5 MAGEA11 SRA1 PIAS1 PTMA SUB1 AKAP13 ING1 KAT2B TADA2A NELFB EDF1 KDM3A SAFB GEMIN5 UBE3A PIN1 GPS2 USP22 ARID1A TRRAP PTMS PSMB9
